Paper: PMC10901239
Gene lists read by software from the paper's tables and supplementary files (Rummagene). Names were converted to human gene symbols, whatever the organism studied; row order is not kept.

Column: EMS196089-supplement-Supplementary_table_2.docx-0-Gene
Genes (21): NCKAP1L, C3, C1R, DNASE1, PRKCD, SOCS1, IFIH1, RNASEH2B, DNASE1L3, TREX1, STING1, C1QB, C1QC, SAMHD1, ACP5, C4B, FASLG, ADAR, C1QA, C4A, C1S

Column: EMS196089-supplement-Supplementary_table_7.docx-0-Antigen_dye
Genes (10): CD44, CXCR5, CD93, CD19, CD24, FAS, PTPRC, FCER2, SDC1, CD4
